Paper: PMC12925629
Source: Rummagene, which extracts columns of genes from supplementary tables. Genes are given as human symbols even where the study used another organism, and not in the table's order.

Column: v1.xml-Table_3-Unnamed_1
Genes (15): NDUFAF6, CARS2, TARS2, POLG, MRPS18C, MTFMT, WARS2, MTRFR, MTO1, SDHA, NARS2, TUFM, FARS2, SURF1, MRPS22
